Gene lists read by software from the paper's tables and supplementary files (Rummagene). Names were converted to human gene symbols, whatever the organism studied; row order is not kept.

Genes (10): DHFR LHPP GAPDH MTHFD2 SIRT3 PHPT1 PSPH PSAT1 SHMT2 TYMS
Column: mmc1.docx-0-Primer_name
Caption: Revised Supplementary data_final

Paper: PMC9860459
